Paper: PMC11923096
Source: Rummagene, which extracts columns of genes from supplementary tables. Genes are given as human symbols even where the study used another organism, and not in the table's order.

Column: 41541_2025_1072_MOESM1_ESM.pdf-22-Ensembl_Gene_ID; 41541_2025_1072_MOESM1_ESM.pdf-22-Ensembl
Genes (16): CSF2RB TREM1 PTGS2 SERPINA1 SRGN BCL2A1 CCL3L3 AQP9 IL1R2 PI3 IL1B CXCL8 CSF3R CCL4 CCL4L2 LCP2

Column: 41541_2025_1072_MOESM1_ESM.pdf-23-Ensembl_Gene_ID; 41541_2025_1072_MOESM1_ESM.pdf-23-Ensembl
Genes (14): TAGAP SIRPB1 CD300E C5AR1 PLAUR PHACTR1 CHST15 IRAK3 NINJ1 TNFAIP2 BEST1 PILRA TRAF1 NIBAN1

Column: 41541_2025_1072_MOESM1_ESM.pdf-24-Ensembl_Gene_ID; 41541_2025_1072_MOESM1_ESM.pdf-24-Ensembl
Genes (11): PTGS2 PI3 EREG CCL3L3 NLRP3 CLEC4E IL1A MME IL1B CCL4 CCL4L2

Column: 41541_2025_1072_MOESM1_ESM.pdf-25-Ensembl_Gene_ID; 41541_2025_1072_MOESM1_ESM.pdf-25-Ensembl
Genes (16): CD300E AQP9 DNAH17 CHST15 MMP9 ST18 ADM MMP19 CXCL8 SIGLEC14 CCL3 HCAR2 C5orf58 SIGLEC9 HPSE GPR84

Column: 41541_2025_1072_MOESM1_ESM.pdf-26-Ensembl_Gene_ID; 41541_2025_1072_MOESM1_ESM.pdf-26-Ensembl
Genes (14): TREM1 FCAR CLEC5A TDRD6 DUSP6 IL1R2 CAMK1G C3AR1 C5AR1 BCL2A1 VCAN TNFAIP6 DOK3 PLEK

Column: 41541_2025_1072_MOESM1_ESM.pdf-27-Ensembl_Gene_ID; 41541_2025_1072_MOESM1_ESM.pdf-27-Ensembl
Genes (15): MX2 MS4A7 PHACTR1 FCER1G AP1S2 IRAK3 MNDA SRGN GATM CSF2RB SIRPB1 LCP2 CCRL2 SERPINA1 IL1RN

Column: 41541_2025_1072_MOESM1_ESM.pdf-28-Ensembl_Gene_ID
Genes (16): JAKMIP2 THBD APOBEC3A SIGLEC1 SAMSN1 OLR1 CD163 PILRA FCGR2A GPR183 TFEC TAGAP VAV1 ITGAX PLAUR CSF3R

Column: 41541_2025_1072_MOESM1_ESM.pdf-28-Ensembl
Genes (17): SAMSN1 CD163 TAGAP PILRA CSF3R SIGLEC1 TFEC VAV1 APOBEC3A FCGR2A OLR1 FCGR2C THBD PLAUR ITGAX GPR183 JAKMIP2

Column: 41541_2025_1072_MOESM1_ESM.pdf-29-Ensembl_Gene_ID; 41541_2025_1072_MOESM1_ESM.pdf-29-Ensembl
Genes (15): SLA TNFSF14 MPEG1 ATP8B4 TNFAIP2 BEST1 BASP1 CCL2 TNF IGSF6 GASK1B GJB2 PIK3R5 ABCA1 ZEB2

Column: 41541_2025_1072_MOESM1_ESM.pdf-30-Ensembl_Gene_ID; 41541_2025_1072_MOESM1_ESM.pdf-30-Ensembl
Genes (16): HCLS1 PTAFR TSPOAP1 SASH3 SPI1 TGFBI LAIR1 NRIP3 SDS CTSL TYROBP CXCR4 PLA2G7 GPR65 CR1 SLC16A10

Column: 41541_2025_1072_MOESM1_ESM.pdf-31-Ensembl_Gene_ID; 41541_2025_1072_MOESM1_ESM.pdf-31-Ensembl
Genes (17): MSR1 IFIT1 NFKBID FGR FCGR3A SLC43A3 PIK3AP1 LYZ PLEKHG2 ST8SIA4 NR4A3 PRDM1 NRP2 OAS2 PTPRE INHBA SLAMF7

Column: 41541_2025_1072_MOESM1_ESM.pdf-32-Ensembl_Gene_ID; 41541_2025_1072_MOESM1_ESM.pdf-32-Ensembl
Genes (17): ALOX5AP FPR3 PLXNC1 BCAT1 CD93 ATP2B1 PLEKHO2 SRC RPS6KA2 LILRB4 DAPK1 CYBB ADGRE2 MGP VIM CD84 AIF1

Column: 41541_2025_1072_MOESM1_ESM.pdf-33-Ensembl_Gene_ID; 41541_2025_1072_MOESM1_ESM.pdf-33-Ensembl
Genes (16): FGL2 LILRB3 NCF2 AXL SAT1 SLC11A1 ITGA5 SLC2A3 TIMP4 GPR137B CLEC7A IL2RG IFI6 IL10RA FNIP2 EMILIN2

Column: 41541_2025_1072_MOESM1_ESM.pdf-34-Ensembl_Gene_ID; 41541_2025_1072_MOESM1_ESM.pdf-34-Ensembl
Genes (17): MGLL KYNU DOCK4 RGS2 LAPTM5 AOAH SLC15A3 CD83 SYNM ITPRIP FABP5 LSP1 LMO3 SEMA3C ARHGAP31 PPARG NABP1

Column: 41541_2025_1072_MOESM1_ESM.pdf-35-Ensembl_Gene_ID; 41541_2025_1072_MOESM1_ESM.pdf-35-Ensembl
Genes (15): GSAP THEMIS2 ST3GAL6 UPP1 BHLHE41 UCP2 DMXL2 OAS3 NPL DRAM1 TIMP2 CPM RNASE1 CPVL TRAF1

Column: 41541_2025_1072_MOESM1_ESM.pdf-36-Ensembl_Gene_ID; 41541_2025_1072_MOESM1_ESM.pdf-36-Ensembl
Genes (15): NFKBIA ARHGAP25 LAMP3 PGS1 A2M C1orf162 TNFRSF1B ANKDD1A KCNJ15 STX11 CD53 NCEH1 ZNF267 KCNAB2 ANPEP

Column: 41541_2025_1072_MOESM1_ESM.pdf-37-Ensembl_Gene_ID; 41541_2025_1072_MOESM1_ESM.pdf-37-Ensembl
Genes (15): MS4A14 AMPD3 TRAF3IP3 SLCO3A1 SLC29A3 CHST11 LPCAT2 CDH23 HAVCR2 ZNF385A TNFAIP3 PEG3 NINJ1 NAV1 ETV5

Column: 41541_2025_1072_MOESM1_ESM.pdf-38-Ensembl_Gene_ID; 41541_2025_1072_MOESM1_ESM.pdf-38-Ensembl
Genes (17): PPP1R9B P2RY1 TACC1 SECTM1 GPCPD1 ATG16L2 ZNF557 IER3 ARRB2 ATP11A IFI44L PTGER4 LGR6 SLC38A6 EDN1 MX1 TMEM107

Column: 41541_2025_1072_MOESM1_ESM.pdf-39-Ensembl_Gene_ID; 41541_2025_1072_MOESM1_ESM.pdf-39-Ensembl
Genes (16): GPNMB CYB5R3 PSMA6 B3GNT5 CD44 COXFA4L3 NFKBIZ EFHD2 MITF TMEM123 TIAM1 ZNF438 PLAGL2 P2RX7 GLA VAMP1

Column: 41541_2025_1072_MOESM1_ESM.pdf-40-Ensembl_Gene_ID; 41541_2025_1072_MOESM1_ESM.pdf-40-Ensembl
Genes (17): SLC68A1 SLC43A2 TBC1D2B ATP1B1 ATP2B4 IRX1 ERVK3-1 BACH1 ARHGEF2 NEU3 IL13RA1 EGR3 ACOT9 RASGEF1B LCP1 ASAH1 DOCK5

Column: 41541_2025_1072_MOESM1_ESM.pdf-41-Ensembl_Gene_ID
Genes (15): ICAM1 SLC12A6 CTSD PFKFB3 ZNF860 KLF7 DCX OSGIN2 RIPK2 GADD45B LIPA PPCDC CEP170 DENND5A MAP3K12

Column: 41541_2025_1072_MOESM1_ESM.pdf-41-Ensembl
Genes (16): CTSD CEP170 GADD45B ICAM1 OSGIN2 PFKFB3 SLC12A6 ZNF860 SOD2 DCX MAP3K12 RIPK2 PPCDC LIPA DENND5A KLF7

Column: 41541_2025_1072_MOESM1_ESM.pdf-42-Ensembl_Gene_ID
Genes (12): LARGE2 IFIT3 NSMAF CXCL16 JAG1 CHRDL2 MYO9B BTG1 HEXB SLC6A6 STK10 EPB41L3

Column: 41541_2025_1072_MOESM1_ESM.pdf-42-Ensembl
Genes (13): EPB41L3 STK10 JAG1 MT-CO2 IFIT3 SLC6A6 CXCL16 MYO9B CHRDL2 BTG1 HEXB LARGE2 NSMAF

Column: 41541_2025_1072_MOESM1_ESM.pdf-43-Ensembl_Gene_ID; 41541_2025_1072_MOESM1_ESM.pdf-43-Ensembl
Genes (14): SLC8B1 SIPA1L2 TPP1 SLC38A3 CTSB HID1 RAI2 MXD1 TMEM71 ASAP1 FMN1 P2RX4 TUBG2 ZFYVE16

Column: 41541_2025_1072_MOESM1_ESM.pdf-44-Ensembl_Gene_ID; 41541_2025_1072_MOESM1_ESM.pdf-44-Ensembl
Genes (17): GAS7 VMP1 ATP6V1B2 WDFY3 SERPINB8 C9orf72 PTPN6 ELOB SPP1 ACSL5 SOAT1 PLEKHA7 NIBAN1 ALCAM STX4 IL6R ETV3

Column: 41541_2025_1072_MOESM1_ESM.pdf-45-Ensembl_Gene_ID; 41541_2025_1072_MOESM1_ESM.pdf-45-Ensembl
Genes (16): FTH1 PDE4DIP ETS2 DCUN1D3 ZC3H7B ATP13A3 NEK6 RPL18A FOSL2 LYST PTPN12 FGFRL1 HERC5 SGK1 LGALS3 HIVEP1

Column: 41541_2025_1072_MOESM1_ESM.pdf-50-Gene_ID; 41541_2025_1072_MOESM1_ESM.pdf-50-Gene_Name
Genes (20): CSF2RB TRAF1 MNDA NFKBIA VCAN ITGAX SAT1 CCRL2 BCL2A1 CXCL8 PLXNC1 CCL4L2 ZEB2 LCP2 CSF3R IL13RA1 DOCK4 FCER1G C5AR1 CCL3L3

Column: 41541_2025_1072_MOESM1_ESM.pdf-51-Gene_ID; 41541_2025_1072_MOESM1_ESM.pdf-51-Gene_Name
Genes (22): ZFYVE16 IRAK3 P2RX7 PTGS2 NFKBID TREM1 ARRB2 DOCK5 IL10RA SIRPB1 VAV1 ERVK3-1 TMEM107 NINJ1 PI3 EFHD2 GJB2 HCAR2 PILRA DNAH17 FCAR GSAP

Column: 41541_2025_1072_MOESM1_ESM.pdf-52-Gene_ID; 41541_2025_1072_MOESM1_ESM.pdf-52-Gene_Name
Genes (6): COXFA4L3 IL1B MME CCL3 CCL4 NIBAN1

Column: 41541_2025_1072_MOESM1_ESM.pdf-54-Gene_ID
Genes (23): NR4A3 EREG CLEC4E TNFSF14 AMPD3 ARHGAP25 FGL2 CXCR4 CYBB CCL2 TYROBP NABP1 MMP9 GPR183 LAPTM5 DMXL2 RGS2 MS4A7 MPEG1 TACC1 DOCK4 HCLS1 FCGR2A

Column: 41541_2025_1072_MOESM1_ESM.pdf-54-Gene_Name
Genes (24): RGS2 CCL2 GPR183 MS4A7 EREG MMP9 TACC1 DMXL2 NR4A3 TYROBP NABP1 FCGR2A MT-CO2 DOCK4 HCLS1 MPEG1 CLEC4E CXCR4 ARHGAP25 FGL2 AMPD3 CYBB TNFSF14 LAPTM5

Column: 41541_2025_1072_MOESM1_ESM.pdf-55-Gene_ID; 41541_2025_1072_MOESM1_ESM.pdf-55-Gene_Name
Genes (23): VAV1 ARHGEF2 DRAM1 TPP1 THEMIS2 IL2RG PLXNC1 OLR1 AP1S2 EFHD2 CEP170 NRP2 AQP9 CD83 PLAUR CD44 PILRA NFKBIA IFI6 CLEC7A GPCPD1 SLC16A10 MME

Column: 41541_2025_1072_MOESM1_ESM.pdf-56-Gene_ID; 41541_2025_1072_MOESM1_ESM.pdf-56-Gene_Name
Genes (21): TRAF1 IL10RA LYST EMILIN2 SDS SLAMF7 TGFBI LSP1 FKBP15 PTPRE KCNAB2 SASH3 SLC43A2 SLC11A1 SLC2A3 CD93 CD300E ARRB2 ST18 PLAGL2 A2M

Column: 41541_2025_1072_MOESM1_ESM.pdf-57-Gene_ID; 41541_2025_1072_MOESM1_ESM.pdf-57-Gene_Name
Genes (24): NCEH1 KYNU SAT1 TRAF3IP3 ATP13A3 MMP19 TNFRSF1B ASAH1 PIK3AP1 PTPN6 CD84 MITF ST3GAL6 BACH1 SRC SLC6A6 SLC43A3 CTSD GASK1B LAIR1 SLC12A6 VIM WDFY3 ATP8B4

Column: 41541_2025_1072_MOESM1_ESM.pdf-58-Gene_ID
Genes (21): GSAP CTSL PLA2G7 GPNMB TDRD6 SLC8B1 NFKBIZ ADM FABP5 GPR137B EPB41L3 NRIP3 COXFA4L3 CPVL ATP11A VMP1 NPL DUSP6 P2RX7 TBC1D2B CD163

Column: 41541_2025_1072_MOESM1_ESM.pdf-58-Gene_Name
Genes (22): FCGR2C DUSP6 NPL CTSL TBC1D2B CD163 TDRD6 GPNMB NFKBIZ EPB41L3 NRIP3 CPVL FABP5 SLC8B1 GSAP VMP1 PLA2G7 ADM ATP11A P2RX7 COXFA4L3 GPR137B

Column: 41541_2025_1072_MOESM1_ESM.pdf-59-Gene_ID; 41541_2025_1072_MOESM1_ESM.pdf-59-Gene_Name
Genes (22): IL1A MXD1 EGR3 CHST11 PTGS2 DCUN1D3 ACOT9 B3GNT5 RASGEF1B BEST1 GAS7 IL6R ERVK3-1 KLF7 PTPN12 MSR1 RPS6KA2 NFKBID ETV3 TMEM107 PTGER4 TIMP2

Column: 41541_2025_1072_MOESM1_ESM.pdf-60-Gene_ID; 41541_2025_1072_MOESM1_ESM.pdf-60-Gene_Name
Genes (21): TNFAIP6 TREM1 LCP2 CSF3R C5orf58 THBD ATP6V1B2 SIRPB1 CSF2RB CCRL2 SEMA3C FCAR CPM LCP1 ACSL5 APOBEC3A CAMK1G ZFYVE16 SLA PLEKHG2 PLEK

Column: 41541_2025_1072_MOESM1_ESM.pdf-61-Gene_ID; 41541_2025_1072_MOESM1_ESM.pdf-61-Gene_Name
Genes (21): GPR84 PFKFB3 KCNJ15 ZNF438 HCAR2 GJB2 EDN1 TSPOAP1 SIPA1L2 PLEKHO2 FMN1 IL1B ANPEP NLRP3 SIGLEC9 CCL4 IL1R2 PI3 NSMAF DNAH17 ARHGAP31

Column: 41541_2025_1072_MOESM1_ESM.pdf-62-Gene_ID
Genes (20): ETS2 IER3 SPP1 OSGIN2 CYB5R3 ZC3H7B IFIT1 OAS2 IL13RA1 GADD45B IFI44L FGFRL1 LIPA STK10 P2RY1 OAS3 SYNM MGP CXCL16 PDE4DIP

Column: 41541_2025_1072_MOESM1_ESM.pdf-62-Gene_Name
Genes (21): ETS2 IL13RA1 MGP OAS2 ZC3H7B CYB5R3 SOD2 OSGIN2 IFIT1 OAS3 IFI44L PDE4DIP SYNM P2RY1 STK10 IER3 SPP1 GADD45B LIPA FGFRL1 CXCL16

Column: 41541_2025_1072_MOESM1_ESM.pdf-63-Gene_ID; 41541_2025_1072_MOESM1_ESM.pdf-63-Gene_Name
Genes (20): LARGE2 RAI2 LMO3 PSD3 CHRDL2 SLC38A3 HERC5 IRX1 AXL LILRB4 FTH1 MS4A14 ELOB NEK6 RPL18A JAKMIP2 VCAN SECTM1 MGLL DCX

Column: 41541_2025_1072_MOESM1_ESM.pdf-64-Gene_ID
Genes (22): TNFAIP6 LCP1 ITGAX CXCL8 SAT1 PLEK TAGAP PLAUR SAMSN1 CSF2RB THEMIS2 CCL4L2 AQP9 ASAP1 UCP2 PHACTR1 MYO9B APOBEC3A CCL3L3 PLXNC1 MX2 A2M

Column: 41541_2025_1072_MOESM1_ESM.pdf-64-Gene_Name
Genes (23): ASAP1 TAGAP PLEK SAT1 MT-CO2 SAMSN1 UCP2 A2M THEMIS2 AQP9 CCL3L3 APOBEC3A PLXNC1 CCL4L2 TNFAIP6 CXCL8 CSF2RB LCP1 MYO9B ITGAX PLAUR MX2 PHACTR1

Column: 41541_2025_1072_MOESM1_ESM.pdf-65-Gene_ID; 41541_2025_1072_MOESM1_ESM.pdf-65-Gene_Name
Genes (27): ATP2B1 FCGR2A MS4A7 SLC2A3 CD84 ATP6V1B2 C5AR1 GPR183 LCP2 PTAFR SRGN ZNF267 LAPTM5 PIK3R5 BCL2A1 BASP1 NR4A3 AIF1 CYBB SLC12A6 CD53 NCF2 FGR ITPRIP SLAMF7 SLA FPR3

Column: 41541_2025_1072_MOESM1_ESM.pdf-66-Gene_ID; 41541_2025_1072_MOESM1_ESM.pdf-66-Gene_Name
Genes (23): NCEH1 ZEB2 CLEC7A FCER1G MGLL TYROBP SLC11A1 STX11 MPEG1 ZNF438 FNIP2 MMP9 SLC43A3 TRAF1 LILRB3 CORO1C CHST11 PRDM1 DENND5A TGFBI SLC15A3 IGSF6 ABCA1

Column: 41541_2025_1072_MOESM1_ESM.pdf-67-Gene_ID; 41541_2025_1072_MOESM1_ESM.pdf-67-Gene_Name
Genes (25): CTSL PTGER4 MITF PTPN12 SLC38A6 THBD MMP19 ATP8B4 KLF7 GAS7 FABP5 P2RX4 DUSP6 ACOT9 NFKBIZ TNFAIP3 NFKBIA PLA2G7 MSR1 CD163 ARHGEF2 CPVL FCGR3A P2RX7 NPL

Column: 41541_2025_1072_MOESM1_ESM.pdf-68-Gene_ID; 41541_2025_1072_MOESM1_ESM.pdf-68-Gene_Name
Genes (26): STK10 MX1 TBC1D2B KCNJ15 STX4 PFKFB3 IFIT1 FMN1 ANPEP IFI6 NIBAN1 ZNF557 NINJ1 VAMP1 FTH1 IFI44L IFIT3 PDE4DIP SLC38A3 DOCK5 OAS2 SLC43A2 TMEM71 PGS1 RPL18A OAS3
